Paper: PMC7974546
Source: Rummagene, which extracts columns of genes from supplementary tables. Genes are given as human symbols even where the study used another organism, and not in the table's order.

Column: main.nxml--Gene_name
Caption: lower and 9 at significantly higher levels in the protein/AS01B vaccinees' PfRH5-specific cTfh cells (**Table 2**)  Genes exhibiting significant differential expression in PfRH5-specific CXCR5+CD4+ T cells from ChAd63-MVA versus protein/AS01B vaccineesGenes significantly elevated in PfRH5-specific CXCR5+cells from ChAd63-MVA versus protein/AS01Bvaccinees (padj < 0.05)LAMP3EPSTI1SAMD9LPARP9GBP1PARP14MT2ANEXNGBP4GBP1P1XAF1IFI44IFI44LPARP12MX1CD38OAS2IFIH1ETV7CXCL11BCL2L14IFI27IFI6GPATCH1CPNE8PARP11Genes significantly reduced in PfRH5-specific CXCR5+cells from ChAd63-MVA versus protein/AS01Bvaccinees (padj < 0.05)TPGS2FLJ21408TPP1FCGRTICAM5ADAM8LOC113230CRTAPC11orf35
Genes (32): SAMD9L, TPGS2, ETV7, FCGRT, IFI27, CRTAP, LAMP3, PARP11, ICAM5, GBP1, CD38, LMNTD2, XAF1, ADAM8, IFI44, IFI6, PARP9, PARP12, NEXN, BCL2L14, GPATCH1, GBP4, PARP14, EPSTI1, MX1, CPNE8, OAS2, MT2A, IFI44L, IFIH1, TPP1, CXCL11
